Paper: PMC3938598
Source: Rummagene, which extracts columns of genes from supplementary tables. Genes are given as human symbols even where the study used another organism, and not in the table's order.

Column: pone.0090150.s001.docx-0-Symbol
Caption: (Zwijndrecht, the Netherlands), with primer details shown in Table S1 and Table S2 in **File S1**  Table S1. qRT-PCR primer details for genes of interest.Table S2. qRT-PCR primer details for reference genes.(DOCX)  Click here for additional data file
Genes (19): HIF1A, PFKM, PPARGC1A, PPARGC1B, SLC2A1, PPRC1, SOD2, VEGFA, CS, HK2, ESRRA, GABPA, HADHA, PPARD, HMOX1, COX4I1, TFAM, PPARA, NRF1

Column: pone.0090150.s001.docx-0-Ensembl_ID
Genes (18): COX4I1, HIF1A, HK2, GABPA, PPRC1, TFAM, NRF1, PFKM, CS, PPARD, VEGFA, HADHA, HMOX1, ESRRA, SLC2A1, PPARA, PPARGC1B, PPARGC1A

Column: pone.0090150.s001.docx-1-Symbol
Genes (12): GUSB, HPRT1, ACTB, HMBS, B2M, RPLP0, PPIA, YWHAZ, GAPDH, RPL13A, UBC, ALAS1

Column: pone.0090150.s001.docx-1-Ensembl_ID
Genes (11): RPLP0, B2M, ACTB, HMBS, PPIA, UBC, RPL13A, GUSB, ALAS1, YWHAZ, HPRT1
